Paper: PMC13792112
Gene lists read by software from the paper's tables and supplementary files (Rummagene). Names were converted to human gene symbols, whatever the organism studied; row order is not kept.

Column: IMO2-9999-e70145-s002.xlsx-S2-Unnamed_1
Genes (14): ACSBG1 ACTA2 BAX BCL2 CDK1 CDK2 COL3A1 CYP19A1 FSHR GAPDH PAX2 PCNA SERPINE2 WNT7B
